Paper: PMC9902259
Source: Rummagene, which extracts columns of genes from supplementary tables. Genes are given as human symbols even where the study used another organism, and not in the table's order.

Column: 12602_2023_Article_10041.nxml--Cytokine
Caption: All experimental studies with Lactococcus lactis expressing or delivering cytokines are listed in Table **1**  Cytokines secreted or delivered by L. lactis tested in disease modelsIL-10IL-10/ IL-4IL-10 / TGF-β1IL-4IL-22IL-27IL-17IL-12IL-35
Genes (5): IL10, IL17A, IL22, IL27, IL4
